Gene lists read by software from the paper's tables and supplementary files (Rummagene). Names were converted to human gene symbols, whatever the organism studied; row order is not kept.

Genes (13): ABCA1, APLP1, APOD, APOE, B2M, CD9, CLU, CST3, CTSB, CTSS, GFAP, SPARC, SPP1
Column: JBB2010-613504.nxml--Gene
Caption: consistently identified in multiple neurodegenerative diseases and a selection of these is listed in **Table 1**  Genes with differential abundances in prion disease and other neurodegenerative disordersABCA1APLP1APODAPOEB2MCD9CLUCST3CTSBCTSSGFAPSPARCSPP1

Paper: PMC2833310
